Gene lists read by software from the paper's tables and supplementary files (Rummagene). Names were converted to human gene symbols, whatever the organism studied; row order is not kept.

Genes (9): CSN1S1, CSN2, CSN3, FADS3, IL33, ITGB2, MAP3K10, SAMD9L, SLC16A4
Column: metabolites-13-01149.nxml--Primer
Caption: gene expression patterns in response to treatment. The top 15 DEGs are listed in **Table 2**  The top 15 DEGs in NC and MetENSG00000259207ENSG00000137033ENSG00000125775ENSG00000143127ENSG00000222009ENSG00000188766ENSG00000168679ENSG00000101188ENSG00000114841ENSG00000160255ENSG00000177409ENSG00000170919ENSG00000214021ENSG00000130758ENSG00000221968

Genes (14): BTBD19, DNAH1, FADS3, IL33, ITGA10, ITGB2, ITGB3, MAP3K10, NTSR1, SAMD9L, SDCBP2, SLC16A4, SPRED3, TTLL3
Column: metabolites-13-01149.nxml--Gene; metabolites-13-01149.nxml--Ensenble_ID

Paper: PMC10673520
